Paper: PMC7403317 (part 9 of 10)
Source: Rummagene, which extracts columns of genes from supplementary tables. Genes are given as human symbols even where the study used another organism, and not in the table's order.

Column: 41598_2020_69905_MOESM5_ESM.xlsx-3_3-Unnamed_36
Caption: MIR205HG and PCAT18 in both cohorts (R > 0.3 p-value < 0.05) (Supplementary data **3.1**)  Supplementary Data 3
Genes (342): ABTB2, ACR, ADGRA3, AIF1L, ANKS6, ANO4, APBA1, APOD, APP, AQP2, AQP5, AQP6, ARHGEF2, ARHGEF9, ARSL, ASIC1, ASPNAT, ATF4, ATL1, B3GNT7, BAMBI, BMP2, BTBD3, C10orf90, C1orf74, C6orf15, CA6, CARD19, CASKIN2, CAVIN3, CBS, CCDC14, CD55, CDH19, CDK18, CDK2AP1, CDPF1, CHADL, CHPT1, CHRM3, CHST5, CITED4, CLDN3, CLIP4, CLMN, CLUL1, CMTM5, CMTM7, CMTM8, CNNM3, COBL, COCH, COL11A2, COL28A1, COL2A1, COL9A1, COL9A2, COL9A3, CREB3L2, CRELD1, CRISPLD1, CRYAB, CSN3, CSRP1, CTNND2, CTXN1, CUBN, CYB5R2, DBNDD2, DDR1, DLGAP4, DNAH17, DNAL4, DNER, DOK5, DOK7, DPYSL2, DYNC1I1, EEIG2, EIF3D, EIF3L, ELF5, EN1, ENTREP1, EPHA7, EPHB1, EPHB3, EPHX4, ERBB3, ERF, ERP27, ERRFI1, EXTL1, FAM107A, FAM181B, FAM222A, FAM222B, FAM81A, FANCD2OS, FBXL2, FGF13, FGF2, FGFBP2, FGFR2, FOXC2, FOXL1, FXYD6, FZD7, FZD9, GAB2, GABRG3, GALNT13, GASK1A, GCAT, GCOM1, GDF1, GDPD5, GNB3, GNG7, GOLPH3, GPR37, GPR83, GRAMD2B, GRB14, HAO1, HAPLN3, HFM1, HIP1R, HORMAD1, HRCT1, IGF1R, IL12RB2, IRF6, IRS2, IRX1, ISYNA1, ITGA10, ITGA9, ITIH6, ITPR2, JAG2, JOSD1, KANK1, KCNAB1, KCNH8, KCNK17, KCNK5, KDELR3, KHDC1, KHDRBS3, KIRREL3, KLHDC8A, KLK14, KRT14, KRT23, KRT81, KRT83, KRT9, LCTL, LEKR1, LEMD1, LIX1, LOXL4, LRFN4, MAGEC3, MAGED4, MAGEF1, MAGI1, MAML2, MAP2, MAPRE2, MARCHF3, MARVELD1, MBOAT1, MDFI, MEGF10, MELTF, METTL23, MFGE8, MIA, MORC2, MPZ, MRPL38, MTMR12, MUC16, MUC5B, MYL9, MYRF, NANOS3, NAT9, NCAM1, NCAN, NCMAP, NDRG2, NFATC1, NGEF, NICOL1, NIPAL3, NKX3-2, NOL4L, NPAS3, NPY1R, NPY5R, NR2F2, NR4A1, NTRK3, OCA2, OSR1, OXLD1, PAM, PAPSS1, PCARE, PCDH8, PDXP, PEX2, PHETA2, PHLPP1, PIGT, PLCE1, PLEKHA7, PLEKHB1, PMP2, POLDIP3, POLR2F, POMC, POU5F1B, PRB1, PRB2, PRELID3A, PRELP, PRG2, PRMT2, PRPSAP1, PRR4, PRR5-ARHGAP8, PRSS33, PRTFDC1, PTGER1, PTPRZ1, PTX3, QRICH2, RAD51B, RASAL1, RASGEF1C, RASGRP1, RCAN1, RFLNA, RGMA, RGR, RGS2, RLBP1, RNASE13, ROPN1, ROPN1B, RUSF1, RXFP4, RXRB, S100A1, S100B, SAYSD1, SCARB1, SCRG1, SCUBE3, SERPINA10, SERPINE2, SFRP1, SGCE, SGSM2, SH3RF1, SH3TC2, SHANK2, SHANK3, SHC4, SHF, SIX3, SLC16A8, SLC26A2, SLC27A6, SLC35B2, SLC35H1, SLC41A3, SLC43A3, SLC44A2, SLC4A3, SLC5A8, SLC60A1, SMIM11, SMO, SMYD1, SNORC, SNX22, SORBS2, SOSTDC1, SOX10, SOX6, SOX8, SPATA31A1, SPATA31A3, SPATA31A5, SPRY2, ST3GAL4, ST3GAL6, ST8SIA1, STIM1, STPG1, SYNM, TAB1, TAFA3, TBC1D1, TBX19, TEKT3, TIGD4, TM4SF1, TMEM121, TMEM158, TMEM208, TMOD2, TMPRSS12, TMPRSS5, TOMM20, TRIM2, TRPV4, TSPAN12, TSPOAP1, TTLL1, TTYH1, UGT8, UNC80, VEPH1, VGLL1, VGLL4, VIT, VTCN1, WWP2, YIPF3, ZBTB20, ZDHHC8, ZHX2, ZNF469, ZNF521, ZNF559, ZNF69

Column: 41598_2020_69905_MOESM5_ESM.xlsx-3_3-Unnamed_40
Caption: MIR205HG and PCAT18 in both cohorts (R > 0.3 p-value < 0.05) (Supplementary data **3.1**)  Supplementary Data 3
Genes (138): A4GALT, AARD, ABTB1, ACCS, AKT3, ALDH3B1, AMN, APOBEC3D, APOBEC3F, BCL6, BCO2, BMAL1, C3, CATIP, CBLN3, CBR3, CCNI2, CELSR1, CFB, CIMAP1B, COLEC11, CP, CTF1, CYP27A1, DAPK1, DAPP1, DENND3, ETV7, EVA1C, FES, FGF2, FGFBP2, FOXA3, FOXJ1, FOXL1, FXYD1, FXYD7, GABRP, GGA3, GPR18, GPR37L1, GPR55, GREB1L, GSAP, GTF2IRD2B, H2AC11, H2BC11, H3C6, HAPLN3, HFE, HLA-A, HLA-B, HLA-C, HLA-E, HLA-F, HLA-G, HRCT1, IL20RB, IL34, IRF9, IRS2, ISG20, KCNMB3, KCTD19, LINS1, LRRC8C, LRRFIP2, MAP7D3, MBOAT1, MGAT3, MMP7, MRTFA, MUC16, MYO15B, NFAT5, NLRC5, NMUR1, NPHS1, NRG2, OCLN, OPTN, PARP3, PARP9, PCGF5, PGGHG, PHF1, PIM1, PLA2G4C, PLCG2, PMEL, PML, POLG, POU5F1, PPP4R4, PSMB8, PSMB9, PTAR1, PTGER2, PTX3, RASGEF1A, RCCD1, RFX5, RHBDF2, RTP4, RUFY4, RUNX3, SAA1, SAA2, SAA4, SDR42E1, SELENOS, SIRAL2, SLC16A5, SLC44A2, SOD2, SPATA32, SPOCK2, ST6GALNAC5, STIM1, SYNM, TAP1, TAP2, TCF20, TIAM2, TLR1, TLR6, TMPRSS3, TNF, TRIM47, TSPOAP1, TYMP, U2AF1L4, VEPH1, WHAMM, WIPI1, XAGE2, ZMYND15, ZNF276

Column: 41598_2020_69905_MOESM5_ESM.xlsx-3_3-Unnamed_44
Caption: MIR205HG and PCAT18 in both cohorts (R > 0.3 p-value < 0.05) (Supplementary data **3.1**)  Supplementary Data 3
Genes (179): ABI1, ACBD7, ACTG2, ANKRD16, ANKRD27, ANKRD36B, ARHGAP21, ARHGEF9, ARL5B, ASB13, BAMBI, BPI, BST1, C6orf132, CALM2, CAMK1D, CAPN12, CCDC14, CCIN, CCNY, CD55, CDC123, CDR2, CHODL, COPA, CREB3L2, CRTC2, CRYAB, CSGALNACT2, CUBN, CUL2, CYB5R2, DCLK2, DCLRE1C, DCST2, DESI2, DHTKD1, DIP2C, EDDM3A, EFCAB3, EFHD1, ELF5, ENTREP1, EPC1, EPCAM, FAM107A, FAM171A1, FANCD2OS, FBH1, FBXL2, FRMD4A, FXYD7, GAB2, GABRP, GASK1A, GDI2, GNRH1, GTPBP4, HACD1, HORMAD1, HSPA14, IDI1, IDI2, IL17RD, ITGB1, JOSD1, KCNAB1, KCNQ4, KDELR3, KIF5B, KIN, KLF6, KRT23, KRT83, LARP4B, MASTL, MED30, MFGE8, MINDY3, MLLT10, MNT, MOG, MTMR11, MTPAP, MYBL1, MYL12A, MYL9, MYO15A, MYOZ1, NCMAP, NEK3, NET1, NMT2, NSUN6, NT5DC3, NUDT5, OCA2, OLAH, OPRK1, OPTN, OSR1, OTUD1, PITRM1, PLEKHG1, POLH, POLR1C, POU6F1, PPP1R9A, PRELID3A, PROSER2, PRPF18, PRPF3, PTCH2, RAB18, RASGRP1, RBM17, ROPN1, ROPN1B, RPL7L1, RPP38, RSU1, RTKN, RUSC2, S100A5, S100A6, SEC31A, SGIP1, SGK3, SHC4, SLC12A8, SLC13A3, SLC23A3, SLC41A3, SMYD1, SOCS5, SPATA12, SRF, ST6GALNAC5, STAM, STK38, SUV39H2, SVIL, TAF3, TAFA3, TASOR2, TBC1D3B, TBCC, TBX19, TCF7L1, THNSL1, TJAP1, TM4SF1, TMEM158, TRDMT1, TRIM65, TSPOAP1, TULP2, UPF2, USP25, USP6, USP6NL, VEPH1, VGLL1, VGLL4, VIM, VXN, WAC, WDR37, YIPF3, YME1L1, ZDHHC18, ZMYND11, ZNF232, ZNF248, ZNF25, ZNF33A, ZNF37A, ZNF438, ZNF469

Column: 41598_2020_69905_MOESM5_ESM.xlsx-3_3-Unnamed_48
Caption: MIR205HG and PCAT18 in both cohorts (R > 0.3 p-value < 0.05) (Supplementary data **3.1**)  Supplementary Data 3
Genes (133): ACAN, ACTA2, ACTN1, ANPEP, ARHGAP29, ARTN, ATAD3C, BGN, BMP1, BMP8A, BTBD19, C1QTNF6, C8orf58, CACNA1H, CCN1, CD248, CDSN, CHST3, CIMAP3, CIMIP5, CLPSL1, CNN1, CNN2, CNN3, COL13A1, COL8A1, COX7A1, CREB5, CRYAB, CSRP1, CYTH3, ECM1, EDNRA, ELN, ESYT2, F3, FAM180A, FGF1, FHIP2B, FHL3, FRMD8, GDPD2, GPR17, GRP, HECW1, HEPH, IFFO2, IRAG1, ISM1, JPH2, KLK5, KRT17, LGALS1, LHFPL5, LIMS2, LMOD1, LOXL2, MATN3, MCAM, MDFI, MFGE8, MFRP, MMP11, MMP14, MMP2, MMP3, MTMR11, MYH9, MYL9, MYLK, MYOZ1, NANOS1, NES, NFIB, NNMT, OLFML1, PDGFB, PDGFRB, PDLIM2, PDLIM7, PHLDB1, PLAT, PLK3, PMP22, PPP1R13L, PPP1R3B, PTS, RAB3IL1, RARA, RETSAT, REXO2, RHOC, RNASE7, RRBP1, RSPO1, RSU1, RTL3, SDC1, SEC14L2, SFXN3, SGIP1, SLC20A2, SLC39A14, SLC6A1, SORBS3, SPARC, SPNS2, SPON2, SRF, SRPK3, SRPX2, SVIL, SYT8, SYTL4, TAGLN, TBXA2R, TGFB1I1, THBS1, THBS2, THBS3, THY1, TLN2, TNC, TPM1, TPM2, TRPC6, VCL, VIM, VWA1, XYLB, ZDHHC9, ZFP36L2, ZYX

Column: 41598_2020_69905_MOESM5_ESM.xlsx-3_3-Unnamed_52
Caption: MIR205HG and PCAT18 in both cohorts (R > 0.3 p-value < 0.05) (Supplementary data **3.1**)  Supplementary Data 3
Genes (161): ABCC1, ABCC4, ACTRT3, ADAR, ADGRF3, ADNP2, AGMAT, AMER1, ANAPC1, ANKRD27, APOBEC3C, ARHGAP11B, ARL13B, ARNT2, ASB9, ATF7IP, ATP11C, BAHCC1, BCAN, BCL2L11, BCL2L14, BHLHE41, BICD1, BIRC3, BIRC6, BMAL2, BRWD3, C11orf16, CAD, CAMKK2, CCDC93, CCNI2, CDC14A, CDC42EP4, CELF1, CEP55, CEP72, CGAS, CHRNA6, CLASP1, CNNM4, CNTRL, CRYBG3, DCHS2, DENND11, DGKB, DIAPH2, DRC9, DROSHA, EPB41, EPHX3, ERAP1, ERC1, EYA3, FAAH2, FAAP24, FAM53B, FARP2, FBXL13, FBXW10, FDCSP, FGD6, FMNL2, FRAS1, GABPB1, GMEB1, GON4L, GPC5, HIVEP1, ICAM1, ICE1, IKZF4, IL17REL, IL18R1, IL23A, IL23R, IL32, INPP4A, IPMK, ITGAM, KIF1B, KIF5C, KLF13, KLHDC7B, KLHL5, KLLN, LIMS1, LRRN1, MAP3K14, MCC, MFHAS1, MGA, MGAT5, MICB, MMP20, MMP7, MOB3B, MTOR, MYO10, NAV2, NCAPD2, NCK1, NFE2L3, NLGN1, NLRC5, NLRP1, NOL9, NR1I2, NUDT19, ODAM, OTULIN, PAK2, PAK3, PDCD11, PIK3AP1, PIK3CD, PLEKHB2, PLXNA1, PODXL, PON1, PRPF40A, PTPN4, R3HDM1, RAB42, RELB, RGPD3, RNF150, ROBO1, RPRD2, SACS, SKP2, SLC9A7, SOS1, SPIB, SPTAN1, STK33, TAF1, TAF1L, TLE4, TLR1, TLR6, TMEM131L, TMEM200A, TMEM200C, TNFAIP2, TP53BP1, TRIM14, TRIM38, TRIM69, TRIO, UBD, UBE4B, UBR4, VPS13A, WNK1, ZBTB40, ZC3HAV1L, ZNF267, ZNF507, ZNF560, ZNF792

Column: 41598_2020_69905_MOESM5_ESM.xlsx-3_3-Unnamed_56
Caption: MIR205HG and PCAT18 in both cohorts (R > 0.3 p-value < 0.05) (Supplementary data **3.1**)  Supplementary Data 3
Genes (319): ADAM8, ADAMDEC1, AIF1, ALDH3B1, ALOX5AP, ALPK2, AMPD3, APOBEC3F, APOL6, AQP9, ARHGAP27, ARHGAP9, ARL14, ASS1, B2M, BATF2, BIN2, BMAL2, BTK, BTN3A1, BTN3A2, C1QA, C1QB, C1QC, C1R, C1S, C2, C5AR1, CALHM6, CAPG, CCL4, CCL5, CCR1, CD14, CD163, CD274, CD300A, CD300C, CD33, CD38, CD47, CD68, CD74, CD86, CD96, CDC42EP4, CDC42SE2, CEBPB, CHAC1, CIMAP1B, CLCN4, CLEC4A, CLEC4E, CLEC5A, CLEC6A, CLIC3, CNDP2, CORO1A, COTL1, COXFA4L3, CSF1, CSF1R, CSF2RB, CSTB, CTSS, CTSW, CXCL1, CXCL11, CXCL16, CXCR6, CYBB, CYTH4, CYTIP, DAPP1, DCHS2, DENND3, DRAM1, DSE, DTX3L, ELF4, EMILIN2, EPSTI1, ETV7, EVI2B, FAS, FBXO6, FBXW5, FCAR, FCER1G, FCGR1A, FCGR2A, FCGR2B, FCGR2C, FERMT3, FGR, FLVCR2, FMNL1, FPR1, FPR2, FPR3, FYB1, GBP1, GBP3, GBP4, GBP5, GBP6, GBP7, GCH1, GFPT2, GJB3, GMIP, GNLY, GPR171, GPR84, GZMA, GZMB, GZMH, HAVCR2, HCK, HCST, HK3, HLA-A, HLA-B, HLA-C, HLA-DOB, HLA-DQA2, HLA-DRA, HLA-DRB1, HLA-DRB5, HLA-E, HLA-F, HLA-G, HTATIP2, ICAM1, IDO1, IFI30, IFNG, IGF2BP2, IGSF6, IL10RA, IL15, IL15RA, IL18, IL18RAP, IL1B, IL21R, IL2RA, IL2RG, IL32, IL4I1, IL7, IL7R, IPPK, IRAK1, IRF4, ITGAM, ITGAX, ITGB2, ITGB7, KIR2DL3, KIR2DL4, KIR3DL3, KLHDC7B, KLRC1, KLRC3, KLRD1, KYNU, LACTB, LAIR1, LAIR2, LAPTM5, LAT2, LCP2, LEMD1, LGALS3BP, LILRB1, LILRB2, LILRB3, LPCAT4, LRRC25, LRRC8C, LYN, LYSMD2, MARCO, MEI1, MFNG, MGAT4B, MLKL, MMP7, MOCOS, MSR1, MT1H, MUC16, MYO7A, NCF1, NCF2, NCK1, NECAP2, NFAM1, NFIL3, NFKB2, NFKBIA, NFKBIE, NKG7, NMI, OPTN, ORM1, P2RY6, PARP12, PARP14, PATL1, PDCD1LG2, PFKP, PIK3AP1, PIK3CD, PLD1, PLEKHA2, PLEKHB2, PLEKHF1, PLSCR1, PML, PRDM1, PRF1, PRICKLE3, PRSS12, PSAP, PSMB9, PSME2, PTGS1, PTPN22, RAB27A, RAB42, RASD2, RASGEF1A, RASSF4, RBMS1, RDH10, RELB, RHBDF2, RHOF, RHOG, RIGI, RIPK2, RNASE2, RNF19B, RNF207, RPS6KA4, SAA4, SAMSN1, SCO2, SECTM1, SEL1L3, SELPLG, SEMA4D, SERPINB9, SIGLEC14, SIGLEC9, SIRPB2, SLAMF8, SLC11A1, SLC15A3, SLC16A3, SLC25A22, SLC25A43, SLC27A2, SLC2A5, SLC2A6, SLC3A2, SLC7A5, SLC7A7, SLC8A1, SNX10, SNX20, SOD2, SRD5A1, SRGN, ST6GALNAC5, STK17B, STX11, SYNGR3, TAGAP, TAP1, TAP2, TAPBPL, TCF20, TCIRG1, TDRD7, TGM2, TLR1, TLR2, TLR6, TMEM140, TMEM150B, TMEM156, TMEM176A, TMEM176B, TNF, TNFAIP2, TNFAIP3, TNFRSF10A, TNFRSF1B, TNFRSF9, TNFSF13B, TNIP1, TNIP3, TRABD, TRAF2, TRIM14, TRIM21, TRIM47, TYMP, TYROBP, UBD, UNC13D, VCAM1, VSIG4, VXN, WARS1, XRN1

Column: 41598_2020_69905_MOESM5_ESM.xlsx-3_3-Unnamed_58
Caption: MIR205HG and PCAT18 in both cohorts (R > 0.3 p-value < 0.05) (Supplementary data **3.1**)  Supplementary Data 3
Genes (103): ABCC4, ACTN1, AKT3, ANAPC1, ANPEP, APOBEC3C, APOBEC3F, AQP5, BAHCC1, BAMBI, BCL2L14, BIRC3, BMAL2, BST1, CA6, CCDC93, CHPT1, CMTM8, COCH, CP, CREB3L2, CSN3, DCHS2, DENND3, DNER, DOK7, EPHX3, ERC1, FGF13, FMNL2, FOXL1, GABRP, GALNT13, HAPLN3, IL32, IL34, IPMK, JOSD1, KHDRBS3, KLHDC7B, LEMD1, LHFPL5, LIMS1, LOXL4, LRRC8C, MAP7D3, MAPRE2, MMP20, MMP7, MRTFA, MTMR11, MUC16, MUC5B, MYO10, NCAPD2, NFE2L3, NKX3-2, NPY1R, NUDT19, ODAM, PIK3AP1, PIM1, PML, PRB1, PRB2, PTGER2, R3HDM1, RASGEF1A, RASGRP1, RSU1, RXFP4, SAA1, SAA2, SAA4, SDC1, SERPINE2, SIX3, SLC43A3, SMYD1, SOX6, SOX8, SPIB, ST8SIA1, SVIL, TAFA3, TAP2, TBC1D3B, TBX19, TCF20, THBS3, TIGD4, TMEM158, TMEM200C, TNF, TRDMT1, TRIM14, TRIM38, TRIM69, VEPH1, VIM, ZC3HAV1L, ZDHHC8, ZNF267

Column: 41598_2020_69905_MOESM5_ESM.xlsx-3_4-Supplementary_table_3_4_Co-expression_patterns_of_three_lncRNAs_RNAs_up-regulated_with_mRNAs_in_HER2-enriched_Coefficient_is_correlation_Pearson
Caption: MIR205HG and PCAT18 in both cohorts (R > 0.3 p-value < 0.05) (Supplementary data **3.1**)  Supplementary Data 3
Genes (1151): AADACL3, AARD, AASDH, ABCB5, ABCB6, ABCC8, ABCG1, ABCG2, ABHD11, ABHD4, ACER2, ACOT1, ACP3, ACRBP, ACTR1B, ACVR2A, ACY3, ADAM22, ADAMTS1, ADAMTS4, ADAMTS7, ADCY3, ADIPOR1, ADRB2, ADRM1, AFF3, AGFG2, AGPAT5, AGR2, AIFM1, AIFM3, AJM1, AK1, AKAP5, AKAP6, AKIRIN2, ALDH6A1, ALG11, ALG1L2, ALYREF, AMD1, AMDHD1, AMIGO2, AMOT, ANKRD27, ANKRD34B, ANKRD37, ANKRD6, ANKS1B, ANO3, ANO5, ANP32A, ANXA13, ANXA2R, AP2M1, AP3B1, AP5M1, APCDD1, ARAP3, ARB2A, ARCN1, ARFGEF2, ARHGAP20, ARHGAP28, ARHGEF10L, ARHGEF15, ARHGEF25, ARHGEF28, ARHGEF40, ARID4A, ARL5A, ARL5B, ARL6IP5, ARMC10, ARMC7, ARMH1, ARMH3, ARPP19, ARSF, AS3MT, ASAH2, ASAP1, ASB8, ASXL2, ATF7IP, ATG10, ATG12, ATG5, ATN1, ATP2C2, ATP6V0B, ATP6V1D, ATXN10, AWAT2, AXL, B3GNT2, B3GNT3, B4GALT6, BAGE, BASP1, BBS10, BCAS4, BCDIN3D, BCL2L1, BCL6B, BET1L, BHLHE40, BKGD, BLCAP, BMP5, BMP7, BMPER, BNIP3, BPGM, BPHL, BPIFB2, BRD10, BSN, BTBD2, C12orf42, C16orf96, C1GALT1, C1GALT1C1, C2CD2L, C2orf68, C2orf80, C3orf38, C6orf141, C8orf34, CA5B, CABP1, CACHD1, CACNG7, CACTIN, CALM1, CALM2, CAMK1, CASD1, CASKIN2, CASP3, CAST, CBLN2, CBS, CBX3, CBY1, CCBE1, CCDC126, CCDC158, CCDC70, CCDC74B, CCDC81, CCN4, CCNB1IP1, CD164, CD248, CD276, CD99, CDAN1, CDC27, CDC40, CDC50B, CDCA2, CDCA3, CDH10, CDH12, CDH24, CDK14, CDK5RAP2, CDS1, CEACAM3, CEACAM4, CEACAM6, CEACAM7, CEACAM8, CEP131, CEP170B, CEP44, CERCAM, CERT1, CES1, CES3, CFAP68, CFL1, CGGBP1, CHD8, CHMP2B, CHMP7, CHRD, CHRNA10, CHRNA6, CHST1, CHST12, CHSY1, CHSY3, CLDN5, CLDN8, CLDN9, CLGN, CLIC3, CLINT1, CLIP2, CLIP3, CLN6, CLRN3, CLSTN2, CLVS1, CNEP1R1, CNKSR1, CNN1, CNTN4, COBL, COG2, COG5, COG7, COL13A1, COL18A1, COL20A1, COL2A1, COL4A6, COL5A3, COL7A1, COMMD10, COMMD4, COQ10B, CORIN, CORO2B, COX20, CPB1, CPEB1, CPS1, CPT1A, CRCP, CREB1, CREB3L1, CREB3L4, CRISPLD2, CRYBA2, CSMD1, CSNK1G1, CSNK2A1, CSNK2A3, CTAGE15, CTAGE6, CTNNB1, CWH43, CXCL17, CXorf49, CXorf49B, CYB561, CYB561D2, CYB5A, CYFIP2, CYP4F11, CYSLTR1, CZIB, DACH1, DAPK3, DAPL1, DBNDD1, DCAF5, DCTN1, DDIT4L, DDTL, DDX59, DDX6, DEFB128, DENND5A, DHRS9, DIAPH2, DIDO1, DIO1, DIO3, DIRAS1, DLD, DNAAF3, DNAJA3, DNAJB14, DNAJB5, DNM1, DOCK1, DOT1L, DRAXIN, DRG2, DSEL, DSG1, DUSP16, DUSP18, DUSP28, DVL3, DYNC2I2, EAF2, EBP, ECH1, EDC3, EDEM2, EEIG1, EEPD1, EFCAB12, EHBP1, EIF2AK1, ELL2, ELOVL4, EMID1, EMILIN3, ENKUR, EPAS1, EPHX4, ERGIC1, ERGIC2, ERGIC3, ERN2, ETHE1, EWSR1, EXOC1, EXOC2, EXOSC1, EZR, F10, F2RL2, FAH, FAM227B, FAM3B, FAM47E, FAP, FASTKD3, FBLIM1, FBLN7, FBN3, FBXL15, FBXO38, FBXO43, FBXO8, FBXW7, FCN2, FERMT2, FEZF1, FGFBP2, FJX1, FKBP10, FKBP1B, FLNC, FLRT3, FMN2, FMO5, FN1, FOXD1, FOXD4L5, FOXH1, FPGS, FRMPD2, FSD1L, FTH1, FUT2, FXYD4, FXYD7, FZD1, FZD10, FZR1, G3BP2, GAA, GABRB2, GABRQ, GADD45B, GAL3ST2, GALNT3, GAS2L1, GCFC2, GDAP2, GEM, GFPT1, GGPS1, GGT7, GID8, GIN1, GINS3, GJB5, GLI3, GLRB, GLRX5, GLYR1, GNE, GNGT1, GOLGA6L4, GORASP2, GP1BB, GPHRA, GPHRB, GPR179, GPR35, GPR78, GPR83, GRB10, GREB1, GREM1, GRID1, GRIK1, GSAP, GTSE1, GUK1, GULP1, H1-1, H1-4, H1-6, H2AC14, H2AJ, HAMP, HAS2, HECTD2, HEPACAM, HEPACAM2, HEPN1, HEYL, HIC2, HIGD1B, HIPK1, HK2, HLA-DRB1, HMGN3, HNRNPK, HNRNPM, HOMER2, HOXA2, HOXA3, HOXD12, HPGDS, HPS4, HS6ST2, HSD17B2, HSPA12A, IBSP, IBTK, ICE1, ID2, IDH2, IDH3B, IFNAR1, IFT122, IFT22, IFT46, IGF2, IL13, IL23R, IMP4, IMPACT, INCENP, ING2, ING3, INKA2, INO80B, INO80D, INPPL1, INS, INSIG2, INSR, INTS5, IP6K3, IQCJ, IRAK2, IRF2BP1, IRS1, IRS2, ISCA2, ISOC2, ITCH, ITGA5, ITGAV, ITGB5, JMY, KATNAL1, KATNIP, KBTBD3, KCNA2, KCND2, KCNH1, KCNK18, KCTD5, KDM1A, KDM4B, KDM4C, KIAA1210, KIAA1671, KIF5C, KIRREL1, KLF2, KLF3, KLF5, KLHL20, KLHL8, KMT2E, KPNA5, KRABD4, KRT24, KRT3, KRT72, KRT79, KRT83, KRT86, KRTAP10-2, KRTAP2-3, KRTAP21-1, KY, LAMA1, LAYN, LCOR, LDHD, LGALS4, LGALS7, LILRA5, LIN7B, LMBRD1, LMCD1, LMNB2, LPAR4, LRFN3, LRIT2, LRP1, LRP12, LRP1B, LRRC32, LRRC45, LRRTM2, LRWD1, LTBP3, LTN1, LYG2, LYPD3, LYRM7, LYSMD3, MAB21L1, MAD2L1BP, MAFG, MAGEA3, MAGEF1, MANEA, MAP1A, MAPK14, MAPK1IP1L, MBD3, MBLAC2, MC3R, MCAM, MDGA2, MEPCE, MEPE, METTL21C, MGAT4C, MIA3, MICALL1, MICB, MIIP, MIOS, MLLT1, MLLT11, MLST8, MLYCD, MMP10, MMP11, MMP14, MMP16, MMP19, MMP25, MMP7, MNX1, MORF4L1, MPC1, MREG, MRGPRF, MROH6, MRPL45, MRPS11, MSH3, MTA1, MTF2, MTFP1, MTG2, MTHFS, MTO1, MTTP, MUC15, MUC5B, MXRA7, MYF6, MYH9, MYLIP, MYO3A, MYOD1, MZB1, NAA30, NANOS2, NAPEPLD, NAT1, NAT16, NAV2, NBAS, NCAM2, NCLN, NCOR1, NCS1, NDRG4, NEFH, NEK10, NES, NF2, NFIA, NFIC, NHEJ1, NID1, NIT1, NKAIN1, NKD2, NKX2-5, NKX2-6, NLRP2, NME2, NOL7, NOS2, NOVA1, NPAS3, NPBWR2, NPR3, NREP, NRIP3, NSUN3, NT5C2, NT5DC1, NTSR2, NUDT11, NUDT16L1, NUP153, NUP210L, NUP85, NUS1, OAZ2, OBSCN, OIP5, OR10A4, OR10H1, OR1J2, OR2C3, OR2M3, OR2T33, OR2W3, OR4A16, OR4C15, OR4K2, OR4S1, OR51F2, OR51I1, OR52A1, OR52B6, OR52E8, OR56A3, OR5J2, OR5M11, OR6C65, OR6N1, OR7A17, OR8H1, ORC3, ORC5, ORM1, OSBPL2, OSMR, OTOR, OTUD7B, OXCT2, PABIR1, PABIR3, PABPC1L2A, PACS2, PADI2, PADI3, PAGR1, PAK1, PAK6, PALD1, PAPOLA, PAQR4, PARP2, PARVB, PATE1, PBOV1, PCSK9, PDE4D, PDE4DIP, PDGFA, PDK1, PDPK1, PDSS2, PDXDC1, PDZRN3, PES1, PEX16, PEX2, PEX5, PFKM, PFN4, PGGT1B, PGLYRP1, PGLYRP2, PGM3, PHAX, PHC1, PHF5A, PHLDA3, PHOX2A, PIERCE1, PIGA, PIGM, PIGU, PIP5K1B, PJA2, PKD2, PKM, PKN3, PLA2G10, PLAAT2, PLAGL2, PLCB1, PLCB4, PLEKHG7, PLSCR4, PLXNA4, PLXND1, PMP22, PMPCB, PMS2, PNMA5, PNPLA2, POLR2G, POMT2, PON2, POP1, POU4F3, PPDPF, PPIG, PPIP5K2, PPM1F, PPP1R12C, PPP1R14D, PPT1, PRC1, PRDM5, PRDX5, PRKAR2B, PRKD1, PRLR, PRMT5, PRRC1, PRSS22, PSG1, PSG8, PSMB11, PSMC2, PSMC3, PTK2B, PTPMT1, PTPN1, PTPN5, PTPN9, PTPRT, PTRH1, PUM2, PUS7L, PXYLP1, QRSL1, QSOX1, R3HCC1L, RAB11FIP2, RAB11FIP4, RAB11FIP5, RAB19, RAB3GAP1, RAB3IL1, RAB4A, RABIF, RAD21, RAD51B, RAD54B, RAI2, RAMP1, RANBP9, RAP1GDS1, RAP2C, RAPGEF2, RBAK, RBBP7, RBBP8, RBM12, RBP5, RBPJ, RBPMS2, RCAN3, RCN1, RCN3, RERG, RETN, RETSAT, RFESD, RFPL1, RGP1, RGS22, RGS3, RHBDD2, RHBDD3, RHOA, RHOBTB1, RINT1, RIOK2, RIPK1, RNASE3, RND1, RNF128, RNF144A, RNF144B, RNF212B, RNF214, RNF43, RNGTT, RO60, ROPN1L, RPA3, RPA4, RPH3AL, RPL37A, RPN2, RRAGA, RRAS, RSBN1, RTN3, RTN4, RTN4IP1, RUNDC1, RWDD2A, RXRG, RYBP, S100A11, S100A13, S100A14, S100A16, S100P, SALL1, SALL2, SAMD10, SAMD14, SAMD5, SAMM50, SCAF4, SCARF2, SCG5, SCN7A, SCUBE1, SEC14L2, SEC24A, SEMA6A, SERAC1, SERINC1, SERINC4, SERPINA11, SERPINC1, SERTAD3, SETMAR, SFSWAP, SFT2D3, SGCB, SGTA, SH3BGRL2, SH3GL1, SH3PXD2B, SHOX2, SIN3B, SIRT5, SKIC2, SKIC3, SLC13A2, SLC13A3, SLC13A4, SLC15A4, SLC1A5, SLC20A1, SLC22A24, SLC24A2, SLC25A25, SLC25A30, SLC25A4, SLC25A40, SLC26A4, SLC27A4, SLC2A1, SLC2A5, SLC30A6, SLC35A4, SLC35B3, SLC35D4, SLC35F1, SLC39A3, SLC44A1, SLC44A4, SLC5A8, SLC5A9, SLC66A2, SLC67A2, SLC7A11, SLC9A8, SLU7, SLX4IP, SLX9, SMAD3, SMARCA1, SMARCB1, SMC2, SMCR8, SMPD2, SMTN, SNRPD3, SNX17, SNX33, SOCS4, SOS2, SOX2, SP5, SPAG4, SPAG9, SPCS1, SPECC1L, SPOCK3, SPPL2B, SPSB1, SPTAN1, SREK1IP1, SRP19, SRPK3, SRRD, SSBP3, SSR1, ST3GAL6, ST6GALNAC1, STAP2, STATH, STAU1, STH, STK35, STK38, STK39, STRADB, STX19, STX3, STX7, STYX, SUCO, SURF4, SWT1, SYNDIG1L, SYNJ1, SYT14, TAC3, TAF7, TAMALIN, TAS2R10, TAS2R3, TAS2R38, TAS2R4, TBC1D13, TBCC, TBCK, TBL1XR1, TBX10, TCAIM, TCEA3, TCEAL2, TCEAL7, TCEANC, TCF12, TCF7L1, TCIM, TDP1, TEAD2, TEC, TECTA, TEFM, TENT5C, TEX22, TEX29, TFB1M, TFPI2, TGFB2, THAP5, THAP6, THOC5, THOP1, THSD7B, TIE1, TIGD6, TIMM10, TIMM17B, TIMP2, TLCD3A, TM4SF19, TM9SF3, TM9SF4, TMCC3, TMEM108, TMEM123, TMEM14B, TMEM178B, TMEM192, TMEM204, TMEM218, TMEM67, TMEM81, TMEM87B, TMPRSS11A, TMPRSS11B, TMPRSS4, TNFAIP6, TNFRSF10A, TNFRSF10C, TNFRSF11A, TNFRSF4, TNN, TOP6BL, TOR4A, TPD52L2, TPGS1, TPH2, TPM1, TPM4, TPMT, TRABD2B, TRAF6, TRAM1L1, TRAPPC10, TRAPPC11, TRIB3, TRIM23, TRIM32, TRIM43B, TRIM5, TRIM56, TRIM71, TRMU, TSBP1, TSC22D1, TSPAN1, TSPAN13, TSPAN9, TTC17, TTC28, TTC9, TTC9C, TTL, TTLL12, TUBA1A, TUBB1, TUBB2A, TVP23B, TVP23C, TXNDC11, TXNDC5, TXNIP, TYRO3, TYRP1, UBE2E1, UBOX5, UBQLN3, UBQLNL, UBR2, UBR4, UBR5, UBTD1, UCHL1, UFL1, UFSP1, UFSP2, ULK3, UNC5C, UPF1, UQCC4, UQCR10, USH1C, USO1, USP35, VCPKMT, VENTX, VGLL2, VIPR1, VN1R2, VSTM4, VSX1, VWDE, WDR36, WDR55, WDSUB1, WIPI1, WIZ, WNT3, WNT5A, WWC3, YEATS2, YIPF4, YIPF5, YPEL2, YTHDF1, YWHAH, ZAR1L, ZBED4, ZBTB1, ZBTB18, ZBTB24, ZBTB47, ZC3H10, ZCCHC10, ZCCHC9, ZFAND5, ZFP14, ZFP3, ZFYVE27, ZG16B, ZNF101, ZNF14, ZNF174, ZNF219, ZNF296, ZNF300, ZNF358, ZNF416, ZNF429, ZNF431, ZNF44, ZNF469, ZNF524, ZNF554, ZNF585A, ZNF592, ZNF626, ZNF654, ZNF665, ZNF675, ZNF716, ZNF747, ZNF791, ZNF836, ZNF860, ZNF92, ZPBP, ZPLD1, ZSCAN1, ZSCAN2, ZSCAN21, ZSCAN32, ZXDA
